Paper: PMC13615041
Gene lists read by software from the paper's tables and supplementary files (Rummagene). Names were converted to human gene symbols, whatever the organism studied; row order is not kept.

Column: 10456_2026_10096_MOESM2_ESM.docx-0-Symbol
Genes (10): CXCL8 G6PD HK1 HK2 HPRT1 PFKFB3 PTGS2 SLC2A1 TNF VEGFA
